Source: Rummagene, which extracts columns of genes from supplementary tables. Genes are given as human symbols even where the study used another organism, and not in the table's order.

Genes (5): PRB3, BAG6, C6orf47, CLIC1, GPANK1
Column: 42523_2025_418_MOESM1_ESM.xlsx-Table_S1-Unnamed_2; 42523_2025_418_MOESM1_ESM.xlsx-Table_S4-Unnamed_2

Genes (6): BAG6, PRB3, CLIC1, CRYBG1, C6orf47, GPANK1
Column: 42523_2025_418_MOESM1_ESM.xlsx-Table_S3-Unnamed_15

Paper: PMC12172226
